Paper: PMC3879217
Source: Rummagene, which extracts columns of genes from supplementary tables. Genes are given as human symbols even where the study used another organism, and not in the table's order.

Column: 1471-2164-14-784.nxml--Gene
Caption: interrogation, a total of 33,080 SNPs were eliminated from the analysis from the original 64,**2**  Table shows SNPs identified as being significant in this study and genes (not associated with fatness) located 0.5 Mb upstream or downstream from each SNP, discovered through the interrogation of the Illumina SNP60 BeadChipGenes downstreamLCA5, HMGN3MANEACRB2, DENNDIA-MLLT3GLCE, KIF23, PAQR5SH3BGRL2SLC5A12, ANO3, MUC15SERTAd2, AFTPHBARX1, PTPDC1FHL2UCK2PEX2PLEKHA5RNF125MIB2, CDK11AFRAS1, NPY2RPHF14INTS4, KCTD14, ALG8SEPT4, TEX14TRIM37MTMR4, SEPT4, TEX14P2RY1EIF4E3C21orf7, BACH1MECOMSHOX2, RSRC1KIAA1524, DZIP3, RETNLBRBMS3GNG4, TBCE, B3GALNT2, GGPS1DKK1, PRKG1OBFC2A, SDPRD1S3L2, ECEL1, CHRND, CHRHGSTK35, PDYNSPTLC3, TASP1C6orf142DNAH8HOXD11SESTD1PPP1R1CAGPSABCC1SFMBT2GMPSTBL1XR1DTD1
Genes (20): ADAM32, CAMK1D, CCDC39, DENND2D, DOCK5, DST, EPAS1, FABP6, GLO1, HSF5, MPZL3, MX2, NR3C2, NTS, SPAG17, SST, TECTA, TEX14, TINAG, TMPRSS4

Column: 1471-2164-14-784.nxml--Unnamed_1
Genes (27): ATP5MC3, CCDC141, COL21A1, DNAJC10, DSC1, FAM78B, GLO1, GOLIM4, GYPC, ITPRID2, LARS2, LRRC1, LRRTM4, MBL2, MBNL1, MME, MYO1B, NOX5, NXPE4, PAK1, PRKCQ, RAD51C, RAP2B, RHOBTB1, RYBP, SESTD1, TOX

Column: 1471-2164-14-784.nxml--Unnamed_2
Genes (25): ABCC1, AGPS, DNAH8, DTD1, EIF4E3, FHL2, GMPS, HOXD11, MANEA, MECOM, MLIP, MLLT3, P2RY1, PEX2, PHF14, PLEKHA5, PPP1R1C, RBMS3, RNF125, SESTD1, SFMBT2, SH3BGRL2, TBL1XR1, TRIM37, UCK2
